Source: Rummagene, which extracts columns of genes from supplementary tables. Genes are given as human symbols even where the study used another organism, and not in the table's order.

Genes (8): F7 F9 ATP5PF F10 F3 F5 F8 F2
Column: SCIENTIFICA2024-7843660.nxml-Table_1-Formula; SCIENTIFICA2024-7843660.nxml-Table_2-Formula

Genes (7): F9 F8 ATP5PF F5 F2 F7 F10
Column: SCIENTIFICA2024-7843660.nxml-Table_3-Formula; SCIENTIFICA2024-7843660.nxml-Table_4-Formula

Paper: PMC11390188
